Source: Rummagene, which extracts columns of genes from supplementary tables. Genes are given as human symbols even where the study used another organism, and not in the table's order.

Genes (11): CD163 CD68 CD86 GAPDH GPBAR1 IL10 IL18 IL4 IL6 MRC1 NLRP3
Column: fimmu-11-609060.nxml--Gene
Caption: was normalized by GAPDH. All experiments were performed in triplicate. Primers are shown in **Table 1**  List of primer used for RT-PCRGAPDHTNF-αIL-6IL-4IL-10TGR5CD68CD86iNOSCD163Arg-1CD206IL-1βIL-18NLRP3

Paper: PMC7937818
